Source: Rummagene, which extracts columns of genes from supplementary tables. Genes are given as human symbols even where the study used another organism, and not in the table's order.

Genes (20): IL2RA CXCL9 NOS2 CCL13 CLEC4F SLC4A7 HRH1 TNFSF10 CTSC CCL2 ALOX15 IL15RA CHN2 FN1 HESX1 EDN1 TNF CCL23 IDO1 CD209
Column: fmicb-10-02434.nxml--Gene_symbol
Caption: PCR Detection System (Bio-Rad) using specific primers (Ben Amara et al., 2013) listed in **Table 1**  List of genes associated with macrophage polarizationβ-actinM1 genesCCL2NOS2EDN1HESX1IDO1TNFSF10IL15RACXCL9IL2RATNFM2 genesALOX15CCL13CCL23CLEC4FCHN2CTSCFN1HRH1SLC4A7CD209

Paper: PMC6842979
